Paper: PMC11986192
Gene lists read by software from the paper's tables and supplementary files (Rummagene). Names were converted to human gene symbols, whatever the organism studied; row order is not kept.

Column: 6005225.f1.xlsx-Table_S2-Unnamed_1
Genes (21): CCL4, CCL7, CD40, CX3CL1, CXCL10, CXCL11, CXCL5, CXCL6, DNER, FGF19, FGF21, FGF5, FLT3LG, GDNF, IL10, IL10RB, LIFR, LTA, SLAMF1, TNFSF12, TNFSF14

Column: 6005225.f1.xlsx-Table_S4-Unnamed_1
Genes (33): ARTN, AXIN1, CCL4, CD40, CST5, CXCL10, CXCL11, CXCL5, CXCL6, DNER, FGF19, FGF21, GDNF, HGF, IL15RA, IL1A, IL2, IL24, IL5, IL7, KITLG, LIFR, LTA, S100A12, SIRT2, SLAMF1, SULT1A1, TGFA, TNFRSF11B, TNFSF10, TNFSF12, TSLP, VEGFA
